Paper: PMC8142550
Source: Rummagene, which extracts columns of genes from supplementary tables. Genes are given as human symbols even where the study used another organism, and not in the table's order.

Column: v1.xml-Table_1-kinase
Genes (6): EGFR JAK1 MET CDK2 JAK2 JAK3

Column: v1.xml-Table_6-kinase
Genes (5): BMP2K NUAK1 MAP3K19 NTRK1 NUAK2
